Paper: PMC13645463
Source: Rummagene, which extracts columns of genes from supplementary tables. Genes are given as human symbols even where the study used another organism, and not in the table's order.

Column: BPA-9999-e70155-s002.docx-2-Protein
Genes (26): TMEM38A DDT SMPX UQCRQ FTH1 CALM2 ALDH1L1 NDUFB3 ACTC1 HBG2 ETFDH OXCT1 SUCLG2 NAPA AMPD1 PTGES3 SDHB STOML2 RAD23A EPRS1 ARL8B TRDN UBE2N HK1 LMCD1 COL1A2

Column: BPA-9999-e70155-s002.docx-3-Protein
Genes (66): SAR1B PTGES2 PDLIM3 MT-ATP6 TPM3 FKBP3 TNNI1 BGN TNXB ENO2 MYH1 MYBPC2 FHL3 ENDOG TALDO1 LAP3 CTSD XIRP2 ATP5F1D NIT2 ALDH5A1 ADH1B HK1 ST13 PDLIM5 TNNI2 MYL11 PSMB3 NES NEB VEZF1 PDXK GBE1 VAT1 CSRP3 COL3A1 TPM1 RPS2 GSTK1 TPM2 IDH3B MYL5 H2BC21 MVP PSMC1 ACTA1 MYH2 RAB7A DYNC1H1 SH3BGR MYBPC1 COL1A2 OXCT1 MYL6B ACYP2 CHCHD3 TPT1 TRDN MYOZ1 MYL1 MYL4 CISD1 ATP5MK TNNC1 STBD1 MYH4

Column: BPA-9999-e70155-s002.docx-4-Protein
Genes (20): RPN2 PIN1 TRDN PGD MAP3K20 PPP2CA HSD17B12 MAP2K1 PSMB2 ATP5MK BANF1 PSMD3 XPO1 RPS15 NDUFS8 SUN2 HBG2 A1BG CALM2 HMGCS2

Column: BPA-9999-e70155-s002.docx-5-Protein
Genes (14): MAP2K1 SGCB COPS5 MT-ND1 HNRNPA0 NDUFB3 COQ5 HPX GLRX DCTN2 NDUFB11 HP RPS15 PCBP2

Column: BPA-9999-e70155-s001.xlsx-DEGs_IOPD_control-Gene_names
Genes (408): TSPAN10 SAP25 BMP1 JPH1 DEFB1 HOXD4 DLK1 SOHLH2 DMXL2 RAET1E TIGD4 RAB40B ADAD2 IGFBPL1 TPSG1 H2BC5 MYMK PLCH2 PMEL SHC2 ST8SIA2 BTNL3 TRIM25 ENDOV SRXN1 KIF25 UBE2D1 AMT RPS4Y1 SAR1B BMP7 ZNF738 TRPM2 NEU4 TBC1D3I MSR1 CMYA5 ADORA1 CCDC13 TP53I3 CSPG4 VWA7 PRODH GPCPD1 IER5 GDF15 TNNT2 PLCB2 NQO1 GDPD5 LRRC3B BID ARMC9 PDLIM1 MYH3 NUPR1 RBP5 ZNF117 NEURL1 CSAD NCEH1 C20orf96 NR4A2 SATB1 CDK20 EGR1 LPAR5 GOLGA8A ARPC4-TTLL3 AGPAT2 CIMIP2B CXCL8 TMEM108 CPLX1 ENGASE SLC22A3 EFCAB7 BIRC7 S100A6 GPNMB DIRAS1 GCOM1 ZNF541 ABCC8 MYO18B STIMATE-MUSTN1 ASB15 SDS PYGM KCNQ4 LRFN4 NCF1 ARHGAP8 FBN3 ETNPPL FCER1A SH2B3 BBLN TTC14 DYNC1I1 ACAN AGTR2 USP9Y ARL4C DNAJB9 MITF FOS SYNPO PHTF2 ABCA7 PTPN5 MS4A14 OTOA COL19A1 ACTN2 ADAMTS13 ITGAX SOCS3 EMX2 EIF1AY SLC2A1 BHLHE41 DDX59 STC2 LTK NRBP2 B3GALT1 FBXW10 RGS11 MVP MYLK4 CDC7 PFKFB1 CLDN4 SEPTIN5 SYNM MYOF SNCB WDR47 PFKL METTL21C ABHD3 INF2 RELT RSPO3 RTP1 TRIM16 PGM1 ALPK1 TUBB6 KLK13 LAMC3 TFEC HTR2B TINCR CDK18 PNMA3 SRRM3 PCDHB10 C4A L3MBTL1 PPP1R2 PHOSPHO1 C1QTNF12 CCDC14 RNF207 CAPRIN2 ADAM12 OSBPL3 TOGARAM2 SOX8 NICN1 MSL3B ARHGAP36 PKHD1 LRP1B PPM1J DNASE1L2 RASA4 RUNX1 RENBP ASB8 TNFRSF18 NPPA CHAF1B GDPD3 SCG2 ADGRA1 CEP85L OLIG1 TBX15 CDCA3 TP73 ASCL2 DCLK1 ADAT2 DYNC2I2 CHRNG H2BC21 AQP4 CES4A ZGLP1 TAF1C MC1R TSPAN8 COQ8A PFKFB2 DUSP4 NNAT ODF2 FAM111A CLEC4E KLF10 RASA4B FAAH MST1 OTUD1 MYH8 MYBPH NABP1 LBP ANXA8L1 IFNLR1 LMF1 IGSF1 AKR1C2 CCDC88B FCN3 TYMS UNC13D SLC3A1 CFD HSD17B3 CD79A TNFRSF25 NME5 REC8 KCNAB2 ATP2A1 KCNK9 GCHFR CNTNAP2 TM4SF19 ASB4 FBLL1 STX1B IGF2 PABPC1L AHNAK2 MKI67 LGALS7B PODNL1 VIP STAB1 NMUR1 FAM167B CALML4 PDLIM3 VEZF1 PATJ CDHR3 NCAM1 UAP1L1 TMEM140 DAB1 SHANK1 FADS3 SLC37A4 SUSD4 BTNL8 SERPINB12 CHRND LENG8 C12orf75 KCNQ5 FOXI2 DMBT1 PARP14 DNAH1 HBG1 CFHR1 S100A4 AIRE SACK1H OXCT1 NPIPB5 VIT ANXA8 IFFO1 CACNA1B SDSL SPACA9 STAP2 WWP1 MATCAP1 ALDH3A1 ACTA1 INTU PHTF1 WSB1 NXNL1 FZD5 TOP2A TMT1B CCNA2 RSRP1 PDLIM5 CABP4 ZFY HCN2 LMLN GRB10 PRUNE2 RNF128 NPIPB3 NEDD1 CDRT4 KDM5D RTN4R SLC7A6 PPP3CB UTY KRT19 GJA3 STAC2 HSPA6 ACADM UGT3A1 CD163L1 CALML6 TMPRSS3 CMTM7 PLLP FLRT3 GLDC AGMAT LOXL4 FANCE PRKCZ CCDC40 KCNC4 VXN GPX3 KIFC2 GPT2 TEP1 DDX3Y DDN S100A13 RHBDL1 CHI3L1 PCDHB15 BAIAP2L2 FOXO4 BTNL9 KLRK1 IFI30 TYRP1 AKR1C1 MROH7 SNX7 XAF1 SLC24A2 ADARB1 LY86 MYH1 GAL ACTC1 FBXW10B ELMO3 CELF6 MFHAS1 LONRF2 EXOSC7 AKR7A3 PAIP2B GABRE PLA2G7 TRIM66 SLC4A3 NKD2 AKR1C3 FOSB FCER2 GOLGA8B MLF1 S100A1 ESYT3 TREM2 S100A2 NBPF8 PNMA6A SAA1 PNPLA3 SCGB2B2 FGF9 GPR156 MYO15B GP1BB SELE BTN2A2 KLHL6 MS4A4A DNAAF9 LINGO4 NEIL1 CST6 PYROXD2

Column: BPA-9999-e70155-s001.xlsx-DEGs_LOPD_control-Gene_names
Genes (20): XPNPEP2 S100A13 GPR183 ACP5 RUNX2 COL22A1 GPSM2 PRUNE2 CEP19 CDKN1A KRT80 SRRM3 RBM47 ACTC1 CST6 PHOSPHO1 CD79A ALDH3A1 TMT1B TMEM158

Column: BPA-9999-e70155-s001.xlsx-DEGs_IOPDtreated-naive-Gene_names
Genes (123): CYP11A1 ADGRD1 CHGB KBTBD11 EPB41L4A NQO1 VIT PRKCZ DYNC1I1 MYO16 ECEL1 LPAR4 EVI2A ASB12 FOSB TLL2 SYK SCPEP1 DIRAS1 PXDNL ACTC1 GNG7 CDH22 NOG GREM1 UPK3A PALM2AKAP2 ACSM5 BAMBI CHRNA1 SLC9A7 ADAMTS19 RIMS4 IGF2BP3 ADAMTSL2 GDA TUBB4A DMTN SPOCK1 SLC26A9 C12orf75 RUNX2 SCIN HMOX1 GNB3 SOCS2 MYRIP PPM1E FGFRL1 LIMK1 MTUS2 CYFIP2 IFNLR1 OSBPL3 EHD3 SCG2 GNAO1 DMBT1 UCHL1 LTBP2 CYSLTR1 TMEM178B MLXIPL FAM222A DACT1 CHAD IGF2 ST3GAL6 IGF2BP2 SCUBE3 PSTPIP2 NKAIN2 SCUBE1 CP HAP1 PLCB4 ANGPTL4 FBN3 RGS4 MREG MYH1 SCN4B NREP ITGBL1 TOGARAM2 XG NHLH2 MLLT11 FBXO2 TSPAN10 SMOC1 FCER1A JCHAIN SERPINI1 RAB26 COL8A1 CISH TSPAN8 BEX5 SLC1A7 CD55 CETP UTS2R MUSK WIPF3 GRIA4 PGR CPXM2 KCNT1 RGS13 CAB39L TRMT9B COX4I2 MFSD2A NAP1L2 ARHGEF16 NPNT NOMO1 SLC22A15 IGSF11 CPEB1 EDA2R ADAM9
